Paper: PMC7185095 (part 2 of 2)
Gene lists read by software from the paper's tables and supplementary files (Rummagene). Names were converted to human gene symbols, whatever the organism studied; row order is not kept.

Column: aging-12-102983-s005..xlsx-DEAS_FEMALE_LUSC-symbol
Caption: through compound effects (Figure 2F). The detailed characteristics of DEAS events are shown in **Supplementary Table 3**
Genes (2030): AASS, ABCA9, ABCB5, ABCB9, ABCD3, ABCD4, ABCE1, ABHD14B, ABI1, ABLIM1, ABLIM2, ABR, ABTB1, ACACA, ACAT2, ACBD4, ACIN1, ACLY, ACOT11, ACOT2, ACOT7, ACOXL, ACSF2, ACSL5, ACSS2, ACTB, ACTMAP, ACTR6, ACVRL1, ADAM15, ADAMTS12, ADAMTS2, ADAMTS9, ADAMTSL1, ADD3, ADGB, ADGRA3, ADGRF5, ADGRG1, ADGRG6, ADGRL2, ADIRF, ADNP, ADORA3, ADRA1A, AFDN, AFF1, AFMID, AFTPH, AGPAT4, AHCYL2, AHI1, AIDA, AK1, AK2, AK7, AK9, AKAP13, AKR1A1, AKR1E2, AKT1S1, ALDH3A1, ALDH5A1, ALDOA, ALG10, ALG10B, ALG2, ALG8, ALG9, AMZ2, ANAPC10, ANAPC11, ANAPC15, ANAPC5, ANAPC7, ANGPT1, ANK3, ANKDD1A, ANKHD1, ANKRD11, ANKRD18A, ANKRD28, ANKRD29, ANKRD44, ANKRD65, ANKS3, ANO1, ANO6, ANO7, ANTXR1, AOPEP, AP1B1, AP1S2, AP2B1, AP2S1, APLP2, APMAP, APOC2, APOL1, APOO, APP, AQP1, ARAP1, ARFIP2, ARFRP1, ARGLU1, ARHGAP11A, ARHGAP21, ARHGAP24, ARHGAP4, ARHGAP45, ARHGAP8, ARHGAP9, ARHGDIA, ARHGEF1, ARHGEF10L, ARHGEF11, ARHGEF2, ARHGEF25, ARHGEF28, ARHGEF3, ARHGEF39, ARHGEF6, ARID1B, ARIH2, ARK2C, ARL1, ARL16, ARL17A, ARL17B, ARL6IP4, ARMC10, ARMC6, ARPC1A, ARPC4, ARPP19, ASAP1, ASCC3, ASNS, ASPH, ASPM, ASPSCR1, ATAD3A, ATF5, ATG16L1, ATG9A, ATL2, ATP1A1, ATP2A2, ATP2C1, ATP5F1C, ATP5F1D, ATP5MC1, ATP5MF, ATP5MK, ATP5PF, ATP9B, ATPAF2, ATRAID, ATXN7L1, AUH, AURKAIP1, AZI2, B3GALNT1, B3GALNT2, B3GNT5, B4GALT4, B9D1, BAIAP2, BANP, BAZ2A, BBS5, BBX, BCAM, BCAP29, BCAP31, BCAR1, BCAR3, BCAS3, BCAT2, BCL2L11, BCL7B, BCO2, BCS1L, BEX3, BICD1, BIRC5, BKGD, BLOC1S1, BLOC1S6, BMP1, BNIP3, BNIP3L, BOLA3, BORCS5, BRD8, BRD9, BRIP1, BSDC1, BTD, BTNL9, BUB3, BUD23, C12orf76, C19orf44, C1QC, C1QTNF1, C1RL, C1S, C1orf159, C20orf96, C21orf58, C2CD5, C2orf68, C2orf76, C4BPB, C4orf36, C5orf24, C8orf34, C9orf72, CA5B, CABIN1, CACFD1, CACNB3, CACYBP, CAGE1, CALD1, CALHM6, CAMK2D, CAMLG, CAMTA1, CANX, CAPG, CAPN1, CAPN3, CAPRIN1, CAPZB, CARD8, CARHSP1, CARS1, CASP1, CASP8, CAST, CATSPERD, CAV1, CAV2, CBFA2T2, CBX5, CC2D1B, CC2D2A, CCAR2, CCDC106, CCDC107, CCDC125, CCDC14, CCDC141, CCDC146, CCDC157, CCDC159, CCDC180, CCDC190, CCDC25, CCL2, CCM2, CCNC, CCND3, CCNDBP1, CCNL2, CCNO, CCNT2, CCPG1, CCSER2, CCT3, CD160, CD276, CD33, CD36, CD44, CD46, CD59, CD63, CD74, CD80, CD99L2, CDC14B, CDC42SE1, CDCA3, CDCA7L, CDCP1, CDH23, CDH24, CDH26, CDHR3, CDHR4, CDIP1, CDK4, CDK7, CDKN2A, CDYL, CEACAM1, CELF1, CEMIP2, CENPI, CENPK, CENPM, CEP135, CEP68, CEP78, CEP95, CERS1, CERS5, CETN3, CFAP144, CFAP157, CFAP299, CFL1, CFLAR, CGGBP1, CHCHD4, CHD3, CHEK1, CHEK2, CHID1, CHM, CHPF, CHTF8, CHURC1, CIAO2A, CIAO3, CIMAP1B, CIRBP, CIZ1, CKAP2, CLASP1, CLASP2, CLCN6, CLDN5, CLDND1, CLEC16A, CLEC1A, CLEC7A, CLIC5, CLIP1, CLIP4, CLK1, CLK4, CLN3, CLSPN, CLSTN1, CLU, CLXN, CMC2, CNBP, CNOT1, CNOT8, CNOT9, CNTNAP3, COA6, COASY, COBLL1, COG8, COL12A1, COL14A1, COL16A1, COL1A1, COL6A2, COL6A3, COL8A1, COLEC11, COMMD4, COMMD5, COMT, COPE, COPS3, COPS4, COPS7A, COPS7B, COPS8, COPZ1, COQ4, COX4I1, COX6C, CPED1, CPNE1, CPSF4, CPSF7, CRAT, CRELD2, CREM, CRIP1, CRIP2, CRISPLD1, CROT, CRYZL1, CSAD, CSDE1, CSNK1G3, CSTF3, CTBP2, CTBS, CTNNB1, CTNND1, CTSC, CTTN, CUL1, CUTC, CUX1, CXCL12, CYB561, CYB561A3, CYB5D2, CYB5R3, CYBC1, CYFIP2, CYP19A1, CYP51A1, CYREN, CYRIB, D2HGDH, DAPK1, DAW1, DAZAP2, DBI, DBN1, DCAF10, DCAF6, DCAF8, DCLK1, DCN, DCTD, DCTN1, DDX10, DDX17, DDX39A, DDX46, DDX49, DDX50, DDX56, DDX6, DECR1, DEDD, DEF8, DENND1B, DENND2A, DENND3, DENND4C, DEPDC5, DFFA, DGKZ, DGLUCY, DGUOK, DHX30, DIAPH1, DIAPH2, DIDO1, DIP2A, DIXDC1, DLG1, DLGAP1, DMAC2, DMKN, DMPK, DMWD, DNAAF4, DNAH2, DNAJC19, DNAJC7, DNASE1, DNASE1L1, DNASE1L3, DNM2, DNMT3A, DNPH1, DOCK6, DOCK8, DOCK9, DOK1, DONSON, DPY19L4, DPY30, DPYSL3, DRC2, DSP, DST, DTNA, DUS4L, DUSP14, DUSP22, DUT, DVL1, DYNLT3, DYRK1B, EBNA1BP2, ECE1, ECHDC1, ECHDC2, EEF1B2, EEF1D, EEF1G, EEF2K, EFCAB10, EFCAB11, EFEMP1, EFNA3, EFR3B, EGFL7, EGFLAM, EHBP1, EHMT1, EIF1AD, EIF2B5, EIF3C, EIF3K, EIF4A2, EIF4E, EIF4E2, EIF4G1, EIF4H, EIF5A, ELAPOR2, ELK4, ELMO1, ELMOD3, ELN, ELOC, ELP2, ELP5, EMB, EMC8, EMC9, ENAH, ENDOV, ENSA, ENY2, EPB41, EPB41L1, EPB41L2, EPB41L3, EPB41L5, EPHB2, EPOR, EPS15L1, EPS8, ERAP1, ERBIN, ERG, ERI2, ERLIN2, ESCO1, ESCO2, ESR2, ESYT1, ETFRF1, EVC, EVI5L, EVL, EXD3, EXOC1, EXOC6, EXOC7, EYA3, EZH2, EZR, F11R, F8, FAH, FAM107B, FAM110A, FAM114A1, FAM114A2, FAM131A, FAM13A, FAM174C, FAM193B, FAM204A, FAM47E-STBD1, FAM78A, FAM86B1, FANCA, FANCD2, FANCI, FANCL, FARP2, FAU, FBLIM1, FBLN1, FBLN2, FBLN5, FBXL20, FBXO4, FBXO5, FBXO7, FBXO9, FCER1G, FCGRT, FCHO2, FCHSD1, FCMR, FDFT1, FDPS, FEZ1, FGD3, FGD4, FGFR1, FGFR1OP2, FGFR3, FILIP1, FIP1L1, FIS1, FKBP8, FLAD1, FLCN, FLNA, FLOT2, FLT1, FLT4, FLVCR2, FMO5, FN1, FNBP1, FNDC3B, FNIP1, FRA10AC1, FRG1, FRMD4B, FRMD6, FRMD8, FTO, FXYD1, FXYD2, FXYD3, FYN, FYRD1, G3BP2, GAB1, GABARAP, GABPB1, GALK1, GALK2, GALNS, GALNT11, GALNT6, GANC, GAPDH, GAPVD1, GAREM2, GART, GAS7, GBP3, GBP6, GCA, GCDH, GCFC2, GET1, GFM1, GFOD2, GGCT, GGPS1, GGT1, GIGYF2, GINS4, GIPC1, GK, GLG1, GLIPR1L2, GLS, GLT8D2, GLUD1, GLUL, GLYR1, GMEB1, GMFG, GMNN, GNAI2, GNB1, GNB2, GNB5, GOLGA2, GOLGA4, GOLGA6L4, GOSR2, GPAA1, GPALPP1, GPN1, GPR137, GPR161, GPR162, GRB2, GREB1, GRHL2, GRK6, GSDMD, GSTM4, GTF2H2C, GTF2I, GTF2IRD1, GTF2IRD2, GUCY1A1, GUK1, H2AZ2, HACL2, HAGH, HAPLN3, HAT1, HAUS1, HAUS4, HAUS7, HCFC1R1, HDDC3, HERC4, HES2, HEY1, HHEX, HIBCH, HIGD1B, HINT1, HLF, HMBS, HMCN1, HMGB1, HMGCS1, HMGN1, HNRNPA1, HNRNPA2B1, HNRNPAB, HNRNPC, HNRNPDL, HNRNPF, HNRNPH3, HNRNPK, HNRNPL, HNRNPLL, HNRNPM, HNRNPR, HOATZ, HOMER3, HOPX, HPS4, HPS5, HS1BP3, HSD11B1L, HSD17B1, HSF1, HSF2, HSP90AB1, HYAL1, HYI, HYLS1, IAH1, IBA57, ICA1L, ICAM3, ICE2, ICMT, IDH3A, IFI35, IFI6, IFT20, IFT25, IFT46, IFT81, IGF1R, IGSF3, IL11RA, IL15, IL15RA, IL18BP, IL1RAP, IL1RN, IL32, IL4R, IL7R, ILF2, ILF3, ILK, IMMP1L, IMPDH1, ING2, INO80E, INPP4B, INTS12, INTS3, INTS4, INTS8, IP6K2, IPO11, IQCH, IRAK1, IRF3, ISCA1, ISCU, ISLR, ISOC2, IST1, ISY1, ITGA6, ITGAE, ITGB4, ITGBL1, ITIH5, ITPRID2, IYD, JADE1, JADE2, JAG2, JAM2, JDP2, JMJD6, JUP, KANK1, KANK3, KANSL1, KAT5, KAZN, KCNAB2, KCNE3, KCNH6, KCNMA1, KCNN3, KCNRG, KCTD1, KCTD15, KDM1A, KDM2B, KDM3A, KDM4B, KDM4C, KEAP1, KIAA0319L, KIAA0513, KIAA1191, KIAA1217, KIAA1328, KICS2, KIF13A, KIF21A, KIF23, KIF4A, KIFC3, KLC1, KLF3, KLF6, KLHDC10, KLHL12, KLHL7, KMT5B, KRT15, KRT18, KRT222, KTN1, L3HYPDH, LAMA3, LAMP2, LANCL1, LARP1B, LARP4, LARP6, LARP7, LAS1L, LAT2, LCLAT1, LDB1, LDB2, LDB3, LDHA, LDLRAD3, LEF1, LEPR, LEPROTL1, LGALS3, LGALS3BP, LGALS8, LIMA1, LIMCH1, LIMK1, LIMK2, LIMS1, LIN28A, LIN54, LLGL2, LMAN2L, LMO7, LNPEP, LONRF1, LPIN1, LRCH3, LRP11, LRP2BP, LRR1, LRRC23, LRRC32, LRRC36, LRRC37B, LRRC75B, LRRCC1, LRRFIP1, LRRFIP2, LSAMP, LSM12, LSM14A, LSR, LTAP1, LTB4R2, LTBP1, LTBP3, LTBP4, LTBR, LTF, LY6K, LY75, LYPLA2, LYRM1, LZIC, MACF1, MACROD2, MACROH2A1, MAD2L2, MADD, MAF1, MAFK, MAGED2, MAGI2, MAN1C1, MANBAL, MAP2K1, MAP2K5, MAP3K13, MAP3K7, MAP4, MAP7, MAP7D3, MAPDA, MAPK3, MAPKAP1, MAPKAPK2, MAPKAPK5, MAPRE2, MARK2, MARK3, MARVELD2, MASP1, MATR3, MAZ, MBD2, MBD6, MBNL1, MBNL2, MBP, MCAM, MCAT, MCC, MCF2L, MCM7, MCM8, MCRIP2, MCTP2, MDK, MDM4, MEAF6, MED24, MED31, MEFV, MEGF6, MEIS1, MEIS2, MEIS3, MELK, MEST, METTL17, METTL21A, METTL25B, METTL26, METTL5, METTL9, MFF, MFGE8, MGLL, MICAL1, MICAL3, MID1, MIGA2, MINDY1, MINK1, MIPOL1, MKLN1, MKNK2, MLF2, MLH1, MLPH, MLST8, MMAB, MMP19, MOCS2, MOK, MON1A, MORF4L2, MORN1, MORN2, MOSMO, MOSPD3, MOV10, MPI, MPP1, MPPE1, MPPED2, MPZL1, MRE11, MRFAP1, MRNIP, MROH1, MRPL10, MRPL2, MRPL24, MRPL33, MRPL37, MRPL42, MRPL43, MRPL52, MRPS12, MRPS18C, MRPS22, MRPS25, MRTFA, MRTFB, MSI2, MSL1, MSTO1, MT1E, MTA1, MTA2, MTA3, MTCL1, MTHFS, MTMR1, MTMR10, MTMR2, MTMR3, MUC1, MUTYH, MVB12B, MX2, MXI1, MXRA7, MYADM, MYCT1, MYD88, MYH11, MYH14, MYL6, MYLK, MYO18A, MYO19, MYO1B, MYO1C, MYO5A, MYO9B, NAA38, NAAA, NABP2, NACA, NADK, NADK2, NAF1, NAIP, NALCN, NAP1L1, NAP1L4, NARF, NAV1, NBPF1, NBPF15, NCAPG, NCAPH2, NCBP2, NCKAP5, NCOA4, NCOR1, NCOR2, NDE1, NDRG2, NDRG3, NDRG4, NDUFA11, NDUFAF5, NDUFAF6, NDUFB11, NDUFB5, NDUFB8, NDUFS1, NDUFS2, NDUFS7, NDUFS8, NECAB3, NEDD1, NEDD4L, NEDD9, NEIL3, NEK2, NEK5, NEO1, NEU3, NFASC, NFATC3, NFE2L1, NFE2L2, NFIB, NFKB2, NFYA, NIF3L1, NIM1K, NIN, NIPAL3, NIT1, NKAPD1, NKIRAS2, NLE1, NLN, NMD3, NME1, NME1-NME2, NME4, NNMT, NNT, NOL8, NOP2, NOSIP, NPIPA5, NPIPA8, NPIPB4, NPIPB5, NPM1, NPNT, NPRL3, NR1H3, NR2C1, NREP, NRP1, NSD2, NSD3, NSFL1C, NT5C2, NTAQ1, NTM, NTPCR, NUBPL, NUDT22, NUDT5, NUDT6, NUDT7, NUMA1, NUMB, NUP42, NUP43, NUP50, NUPR1, NUTF2, OAS1, OAZ3, OCEL1, OCIAD1, ODAD2, ODF2L, OGA, OGFOD2, OGG1, OLFM1, OPN3, ORC4, ORC5, ORMDL1, OS9, OSBPL8, OSBPL9, OSMR, OXR1, P4HA2, PAAF1, PABIR3, PACC1, PACSIN2, PADI4, PAIP1, PAK1, PAK4, PAM, PAM16, PAN2, PANK1, PAPOLA, PAPSS2, PARD3, PARP6, PARPBP, PATJ, PBX3, PCBD2, PCBP2, PCBP4, PCCB, PCDH7, PCDHA5, PCGF5, PCID2, PCNA, PCNP, PCYT2, PDCD10, PDCD4, PDE4D, PDE4DIP, PDE5A, PDGFA, PDGFRA, PDHX, PDK2, PDLIM5, PDPR, PDXDC1, PECR, PEDS1, PES1, PEX19, PFDN1, PFDN5, PFKFB2, PFKFB4, PFKM, PGAP2, PHACTR2, PHACTR4, PHEX, PHF12, PHF19, PHF20, PHF6, PHF8, PHKA1, PHKB, PHLDB1, PHLDB2, PHLPP2, PHTF2, PI4KB, PID1, PIGO, PIGX, PIH1D1, PIK3C3, PIK3R1, PIK3R2, PILRA, PILRB, PIN4, PIP5K1A, PITPNM2, PKIG, PKMYT1, PKN2, PKP4, PLA2G10, PLAC8, PLB1, PLCE1, PLD1, PLD3, PLEC, PLEKHA1, PLEKHG3, PLEKHG5, PLEKHM1, PLEKHM2, PLOD2, PLPP5, PLSCR1, PLXNB2, PMEPA1, PML, PMP22, PNPO, POC1B, POGK, POLDIP3, POLM, POLR1C, POLR2B, POLR2E, POLR2H, POLR2J2, POLR2J3, POLR3H, POSTN, PP2D1, PPA2, PPARG, PPCS, PPFIA1, PPFIBP1, PPFIBP2, PPHLN1, PPIA, PPIE, PPIF, PPIL6, PPIP5K2, PPOX, PPP1R12A, PPP1R14B, PPP2R1B, PPP2R5C, PPP3CB, PPP4C, PPP4R1, PQBP1, PRCP, PRDM1, PRDM2, PRDM5, PRDX5, PREPL, PRKAB1, PRKACB, PRKAG2, PRKAR1A, PRKAR1B, PRKCSH, PRKCZ, PRKG1, PRKRA, PRMT1, PRMT2, PRMT5, PRR13, PRR19, PRRG1, PRXL2B, PSAP, PSCA, PSIP1, PSMB7, PSMC4, PSMC5, PSMC6, PSMD11, PSMD3, PSME3IP1, PSMF1, PSMG3, PSPC1, PSTPIP1, PTAFR, PTBP3, PTGER3, PTGIR, PTGR1, PTK2, PTK2B, PTK7, PTOV1, PTPA, PTPMT1, PTPN2, PTPN6, PTPRA, PTPRC, PTPRK, PTPRS, PTS, PUM2, PUS7, PXN, PXYLP1, QKI, RAB11FIP3, RAB1A, RAB28, RAB34, RAB3IP, RABEP2, RABEPK, RABGGTB, RACK1, RAD51, RAD51B, RAD54B, RAET1E, RALB, RALGAPB, RALGDS, RALGPS1, RALY, RAMP2, RANBP1, RAP1GAP, RAPGEF3, RAPGEFL1, RAPH1, RARA, RASAL2, RASEF, RASGEF1B, RASSF7, RBBP8, RBCK1, RBIS, RBM25, RBM3, RBM39, RBM47, RBM4B, RBM5, RBMS2, RBPMS, RCAN1, RCAN2, RCC1, RCOR3, RCSD1, RDH13, RDM1, RELA, RELCH, REPS1, RERE, RETREG1, RFC3, RFESD, RFFL, RFX5, RFXANK, RGS10, RGS19, RGS3, RHOF, RHOT1, RHOT2, RIC8A, RIC8B, RIOK2, RNASE1, RNASEH2C, RNF115, RNF128, RNF14, RNF145, RNF146, RNF180, RNF181, RNF31, RNF43, RNF8, RNH1, RNPS1, ROBO4, ROMO1, RPL14, RPL15, RPL17, RPL18A, RPL21, RPL23A, RPL26, RPL26L1, RPL27, RPL27A, RPL28, RPL29, RPL30, RPL32, RPL34, RPL35A, RPL36, RPL38, RPL39L, RPL41, RPL6, RPL7, RPL7L1, RPL8, RPL9, RPLP0, RPP38, RPRD2, RPS14, RPS15A, RPS19, RPS21, RPS24, RPS27A, RPS3, RPS3A, RPS6KA1, RPS6KA3, RPS9, RRBP1, RRN3, RRP7A, RSPRY1, RSRC2, RSRP1, RTF2, RTKN, RTL10, RTN4, RUBCN, RUMY1, RUSC1, RUSF1, RUVBL2, RXFP1, S100A13, S100A14, S100A16, S100A4, SAMD3, SAMHD1, SAP30BP, SAXO4, SBDS, SCAND1, SCARB1, SCD5, SCIMP, SCLT1, SCMH1, SCN11A, SCNM1, SCP2, SCRIB, SDCCAG8, SDHAF2, SDHC, SDR39U1, SEC11A, SEC11C, SEC14L1, SEC22C, SEC24C, SEC31A, SEC61A2, SEMA4B, SENP6, SERBP1, SERF1A, SERF1B, SERGEF, SERINC3, SERPINA1, SERPINB5, SERPINH1, SETD5, SEZ6L2, SFR1, SFTPB, SGCA, SGK1, SH2D3C, SH3BGR, SH3BP1, SH3BP2, SH3BP4, SH3BP5, SH3GLB2, SH3YL1, SHMT2, SHPRH, SHTN1, SIAH1, SIGIRR, SIGMAR1, SIMC1, SIN3B, SINHCAF, SIRPB2, SIRT5, SIVA1, SKA2, SLA, SLC13A3, SLC19A1, SLC1A4, SLC20A2, SLC24A1, SLC25A13, SLC25A25, SLC25A45, SLC29A1, SLC2A11, SLC33A1, SLC35A2, SLC35C1, SLC35G1, SLC37A2, SLC37A4, SLC39A1, SLC39A11, SLC39A4, SLC39A8, SLC3A2, SLC41A3, SLC44A1, SLC44A2, SLC48A1, SLC52A2, SLC75A1, SLC7A7, SLC9D1, SLIRP, SLK, SLMAP, SMARCA2, SMARCA4, SMARCC2, SMC6, SMCO4, SMIM11, SMIM19, SMIM5, SMN1, SMN2, SMS, SMTN, SMUG1, SNRNP200, SNRNP70, SNRPA, SNRPA1, SNRPC, SNRPD2, SNRPF, SNX10, SNX2, SNX24, SNX5, SOCS2, SON, SORBS1, SP100, SP140L, SPACA9, SPAG1, SPAG6, SPAG8, SPAG9, SPART, SPATA24, SPATA6L, SPATC1L, SPATS2, SPATS2L, SPCS2, SPECC1, SPG7, SPIDR, SPNS1, SPRYD7, SPTAN1, SPTBN1, SRBD1, SRC, SREBF1, SRI, SRPK2, SRSF11, SRSF2, SRSF9, SSB, SSBP1, SSBP3, SSH2, SSUH2, ST3GAL1, ST3GAL3, ST3GAL4, STAG1, STARD4, STAT1, STAU1, STAU2, STEAP4, STIM2, STK32C, STN1, STRA6, STT3A, STX4, STX5, STXBP2, STXBP4, SUGP2, SULF2, SULT1A2, SULT1A3, SULT1A4, SULT2B1, SUMF2, SUMO2, SUN2, SUOX, SVEP1, SVIL, SYK, SYNE3, SYNGR2, SYNJ2, SYNPO, SYNRG, SYP, SYS1, SYT15, SYTL1, SZRD1, TAB1, TAB2, TACC1, TACC2, TADA2A, TAF1D, TANC1, TANK, TAOK3, TARBP2, TARS2, TATDN1, TBC1D13, TBC1D14, TBC1D20, TBC1D7, TBC1D8B, TBX5, TBXAS1, TCAF1, TCAIM, TCEA1, TCEAL4, TCF3, TCF4, TCF7L2, TDRKH, TEAD2, TEAD4, TECPR2, TECR, TEDC1, TEDC2, TEF, TEKT4, TEPSIN, TEX261, TFAP2C, TFDP1, TFR2, TGFBR3, TGIF1, THAP4, THBS3, THEMIS, THUMPD3, THYN1, TIA1, TIAL1, TIMM21, TINF2, TIRAP, TJP1, TJP2, TK1, TLE3, TLE4, TLE5, TLK1, TM2D3, TMC6, TMCC1, TMCO1, TMEM106C, TMEM120B, TMEM126A, TMEM126B, TMEM128, TMEM130, TMEM134, TMEM144, TMEM161B, TMEM164, TMEM175, TMEM176A, TMEM176B, TMEM177, TMEM184B, TMEM201, TMEM208, TMEM218, TMEM230, TMEM234, TMEM258, TMEM259, TMEM260, TMEM33, TMEM39B, TMEM40, TMEM41B, TMEM45B, TMEM51, TMEM53, TMEM64, TMEM79, TMEM87A, TMEM9, TMEM91, TMEM9B, TMPO, TMUB2, TNC, TNFSF10, TNFSF13, TNNT1, TNPO2, TNPO3, TNRC6B, TNS1, TNS2, TOM1L1, TOMM40, TOMM7, TOP6BL, TOR2A, TOX4, TP53I3, TP53INP1, TPGS2, TPI1, TPM1, TPM2, TPP2, TPRA1, TRA2A, TRABD, TRAF3IP2, TRAF7, TRAP1, TRAPPC1, TRAPPC14, TRAPPC4, TRAPPC9, TREX2, TRIB1, TRIM13, TRIM29, TRIM37, TRIM46, TRIP10, TRIP12, TRMT1, TRMT9B, TROAP, TRPM2, TSC2, TSC22D1, TSC22D3, TSPAN19, TSPAN4, TSPAN9, TSPO, TSSC4, TSTD1, TTC17, TTC3, TTC39A, TTC39C, TTC7B, TTLL5, TUBA1C, TUBB3, TUBD1, TUSC3, TWF1, TXNDC17, TXNDC5, UACA, UAP1, UBA1, UBAP2L, UBE2D2, UBE2D3, UBE2J2, UBN1, UBOX5, UBQLN1, UCHL5, UCK1, UGDH, UGP2, UGT1A1, UIMC1, UNC50, UNG, UNKL, UPB1, UPK3B, UPP1, UQCRC2, URGCP, URI1, UROS, USB1, USHBP1, USP1, USP3, USP33, USP39, USP45, USP53, UVRAG, UXS1, UXT, VAMP2, VAMP4, VAV3, VCF1, VCF2, VDAC3, VEGFA, VEGFB, VEPH1, VGLL4, VKORC1L1, VLDLR, VPS13A, VPS28, VPS39, VPS50, VPS53, VPS9D1, VSTM4, WARS1, WASHC3, WBP2, WDFY3, WDPCP, WDR19, WDR33, WDR45B, WDR53, WDR55, WDR62, WDR89, WDR93, WEE1, WIPF1, WIZ, WNK1, WNT2B, XAF1, XPA, XRCC3, XRN1, XYLB, YES1, YIF1A, YIF1B, YLPM1, YPEL3, YPEL5, YWHAE, YWHAZ, YY1AP1, ZBTB45, ZBTB7B, ZBTB7C, ZDHHC8, ZDHHC9, ZFAND1, ZFAND3, ZFAND4, ZFAND6, ZFP30, ZFP64, ZFP90, ZFYVE21, ZFYVE28, ZHX1, ZMIZ1, ZMYM3, ZMYND11, ZNF106, ZNF185, ZNF197, ZNF219, ZNF260, ZNF273, ZNF276, ZNF283, ZNF333, ZNF343, ZNF346, ZNF385A, ZNF438, ZNF446, ZNF451, ZNF470, ZNF519, ZNF527, ZNF534, ZNF567, ZNF571, ZNF577, ZNF587, ZNF596, ZNF599, ZNF66, ZNF670, ZNF695, ZNF7, ZNF74, ZNF765, ZNF766, ZNF799, ZNF85, ZNF875, ZNF880, ZNFX1, ZNG1A, ZNG1B, ZNG1E, ZNG1F, ZNRD2, ZP3, ZSCAN20, ZSWIM7, ZWINT
